Paper: PMC13347559
Source: Rummagene, which extracts columns of genes from supplementary tables. Genes are given as human symbols even where the study used another organism, and not in the table's order.

Column: sj-xlsx-2-pkn-10.1177_1877718X251395514.xlsx-SuppTable10-Unnamed_2
Genes (745): SVBP, MICA, WNT8B, NUDT13, CCDC66, HPR, MS4A14, ERAP1, OXGR1, AMH, NAPRT, VAMP2, MZT2A, DECR2, PKDREJ, MXD3, RHD, MXRA7, PICK1, SMYD4, CHADL, ANO5, DNAJC15, TNFAIP6, CD151, MRS2, C12orf60, HEATR6, TBC1D2, NLRP4, SEC23B, COX11, SURF1, CBS, CYP2A7, RCL1, NDUFA6, PGPEP1L, TCF19, NDE1, DRC8, NMRAL1, GSTT2, GET1, IQCB1, HDAC10, CD46, SLC25A27, ZNF124, C1GALT1, ZNF254, ZNF607, DPYSL5, SNX19, ADA2, CLEC18A, NOS2, POLR2J2, COMMD10, CLCNKA, ELAC2, ITPA, TTC32, RRP7A, MCF2L, CEP192, ELP3, ZNF749, HTATIP2, GPR108, NOTUM, CERS1, C11orf24, EEF1AKMT3, ZNF100, POLR1B, EIF2A, CASP7, LURAP1L, ABCA8, NCOA7, MCFD2, CNTNAP4, FAM228B, CPVL, PI16, SLC9A3, IFITM3, TMEM80, CPXM2, SUMF1, PBLD, PVRIG, DRAM2, ALG8, UNC119B, SNORC, SURF6, CPNE1, CAPN9, TPSB2, PIWIL2, EFHD1, CHRNA5, SIL1, GNMT, LDLRAP1, TBCEL, ANAPC4, NUP54, GREM1, RGPD8, KLRC2, PDCD1LG2, ITIH4, PWP2, KLB, NCKIPSD, TEN1, SLC51A, RTP4, TRPM1, TRIM4, ZNF83, ASAH2, LRRC37A, FTCDNL1, ANKRD30BL, PAXBP1, RBM6, EFHB, SIRAL2, RIOK1, ZNF534, LHPP, NIPA1, DRICH1, EXOG, IFT38, SLC35E2B, MCM8, AKR1C1, LYRM9, TMPRSS5, GALNT6, CHPT1, ZNF347, CYP4F3, NUPR2, DEMA1, FAM170A, MMP24OS, UBE2S, ZC3H3, HBS1L, FKRP, AK8, CERS5, TAPBPL, STAP2, BEND6, MMRN1, PEAK1, IGHMBP2, CRYZ, E2F1, OSGEP, ACTR8, GALNT7, ACAP2, FAM47E-STBD1, NUTM2A, HSD17B12, MAPDA, MGMT, TRIM65, GTF2A1L, ADHFE1, MET, SLC25A26, RRP15, HLA-DQB1, XRRA1, RPS18, LAMTOR3, CDO1, KNOP1, PILRA, LY6G5C, XKR9, AMPD3, TAS2R4, ARHGEF35, POMZP3, RILP, NUTM2B, KRI1, CPSF2, NLRP2, MASTL, WDR18, TRIM35, LRPPRC, SLC35E3, MRPL14, RAPGEF3, H3-3A, ZNF500, C1orf50, ITPRID1, TAF1C, PILRB, ASNSD1, NODAL, PIGZ, NSUN2, RPS26, POU5F1, GLIPR1L2, EIF4E3, ATP5MC2, SPNS3, FAM229B, RPS28, MRPL19, GUF1, ATP6V0E2, MOB3B, RCVRN, ASB5, CAMK2N1, MRPL18, ROPN1B, SPSB2, HMBS, PPIL3, POLI, TBC1D9B, NAXE, SAXO2, TMEM8B, COMMD2, HEATR3, CLHC1, TMEM220, ZNF718, ACP6, SRR, NBPF3, DCST2, TSNARE1, PPWD1, HLA-DQA2, THBS3, ZNF160, SIGIRR, TYW1, CENPQ, HAUS4, ATAD3B, PSMD13, GPR35, ADAMTS18, MTUS1, MTG2, PITRM1, PGGHG, GOLGA8N, HIGD1A, CCDC174, EBPL, SPATA7, ARHGEF5, LGSN, ROGDI, FAM153A, NRG4, DNAH5, GSTT2B, NPY2R, GSDME, OTUD7A, TRPV3, CRYGB, BORCS7, ZNF391, ZNF559, ARHGEF19, SLC27A1, EXOSC6, HES6, DDX25, ZNF506, CORO7, PTGR2, ZNF514, VPS28, CDK11A, LPIN1, UCK1, MTRF1L, CHRNE, ARSA, TMEM215, CDK5RAP3, AQP5, ZNF404, FAM47E, TUT4, MTG1, TEKT3, AKAP3, EARS2, FBN2, HFE, ITGB6, TNS2, CYP2D6, ZNF717, CHAF1A, CPSF1, SLC27A6, WNT3, FRA10AC1, RPAP1, FABP1, PPP1R14B, BCR, ANXA5, SERF1A, SMIM22, NWD1, SH3RF1, PSPH, MYRFL, RPL12, MAN2C1, SP110, DDHD1, MRPS12, DSCC1, DNA2, ICOSLG, LARS1, SLC1A7, MRPL34, APIP, ZNF320, PRMT7, LYRM2, TTC4, CENPP, PAAF1, TTC23, NUDT2, NTPCR, CLBA1, ZNF680, NPHP3, RPL13, CCDC32, ZNF528, PACRG, ERV3-1, TC2N, ARL16, FAM3B, THNSL2, RPA2, SMDT1, GOLGA6L4, ADPRH, SLFN5, ALDH16A1, HSD17B13, JMJD7, ANXA11, GSDMA, SNX31, PSRC1, HLA-DRB5, FAHD1, ZNF589, MAPK12, ABCC8, DHRS4L2, SULT2B1, CIB2, FAM131C, YBEY, SULT1C2, FLYWCH1, PM20D1, OMA1, RRM1, SLC25A51, MYO18A, METTL18, PPCDC, ZNF302, RAD51C, SNX32, NBPF1, HAGH, TDRD5, KLRC1, DHFR, CWF19L1, USP6, WFIKKN1, PDZD8, LRRC27, SYCE1L, PACRGL, LAYN, ZNF880, ITGB3BP, PPIE, GPR180, NSA2, DBF4B, EVC, AMACR, STON1-GTF2A1L, GTF2H1, FN3KRP, TSLP, STX19, TTC27, TAMM41, CEACAM21, CYP4V2, HAAO, SCRG1, SIGLEC14, CCDC82, PEX6, TXNDC16, CSGALNACT2, EPHX2, SPTBN5, ZNF189, MYL5, EPCAM, PRKD3, UFSP2, NLRC3, UTP4, UROC1, IRAG1, CFHR1, SIRPB1, CYP4F11, PNLDC1, NAAA, GMPPB, TIMM13, CLUL1, MRPS33, FBXO36, ZFP69, NUP42, PYROXD1, ATAD3C, ZNF786, GOLGA8O, CLECL1, ZNF77, GNB3, AFG2B, LRRIQ3, BKGD, SERPINF2, ZSCAN31, CPT1B, WARS2, CDS2, GFM1, VILL, TMA7, COLEC11, IL18R1, IFT74, SFXN4, SCN7A, RUVBL2, OTUD3, VARS2, ZNG1B, GLTP, DDX11, PPP6R2, MYOM2, NPIPA5, LRRC37A2, DISP2, FAM177A1, FMN1, BPHL, HIBCH, LYSMD4, NUDT14, HLA-DQB2, PDE1A, PRPSAP2, TTC12, CHRM5, ULK4, SFTPC, JPH1, HLTF, SULT1A2, CNGA4, UVSSA, ERAP2, SRA1, COA6, FTCD, GBP3, MGRN1, SLC7A9, ECRG4, ATG10, CBL, MRPL21, PCM1, SEL1L, TRPT1, VWA5B2, XRCC2, CABCOCO1, MRI1, NKAIN1, ZNG1A, COLGALT2, TIMM10, VPS11, RPUSD3, C4orf33, IP6K2, RMI2, WFDC3, MRPL20, LCNL1, TRAPPC4, GSTP1, DDO, GATD3, ZCWPW1, FTSJ3, TRAF1, LGR6, RAB6C, PEX5, COL18A1, ETFDH, MAN2B2, SMC2, CCDC167, NT5C3B, GINM1, STAG3, BLOC1S2, CHST13, SLC30A9, SYCE3, LDHC, CES1, SLC35G1, ZNF322, TIPIN, PIGX, LSG1, TSPAN11, MAEL, L3HYPDH, PYCR1, SPATA20, RWDD2B, KCNJ14, GSTO2, KNSTRN, STMN4, NUTM2E, ZNF660, ANAPC13, RGR, TTF2, PRAME, UBAC1, EMC1, KRT81, SAAL1, ACSF3, APOL2, MRE11, ABLIM3, WIPF1, KYAT3, ARMC1, GNG10, NMRK1, SLA, KIF25, ZNF415, HHATL, TMC4, KLRC4, ARMC10, RESP18, TDRD6, HLA-C, ACOT1, RPL36AL, HMSD, BACE2, IQCN, ABCA6, LIG3, GSTM3, ADAD2, NPRL3, RAD9A, ACCS, DDX42, FAM221A, METTL27, PRH1, AKIRIN2, FLVCR1, OR2L13, RNF39, CAST, NGFR, TRIOBP, SLC25A34, RHPN2, ZNF266, APOBEC3G, ATP23, SMIM35, ZNF304, RPS23, BTN3A2, AK9, ORMDL1, SFTPD, RBL2, C1QTNF6, SLC25A16, ZNF257, GATC, EEF1AKMT2, GNLY, CENPV, NUSAP1, EFCAB11, TCFL5, ZP3, SMIM19, ALDH8A1, GRIN2A, D2HGDH, IQGAP1, NELFCD, CAMLG, CFAP251, LIAT1, CROCC, LDAH, CLYBL, PYROXD2, TRMO, RHCE, STK31, WNT7A, CA5A, TTC38, CDK10, TRMT61B, DDX51, IRAK1BP1, CDKN2D, COPE, WDSUB1, LRRC61, JAKMIP3, CKAP2, RNASEH2B, ZNF626, ZNF778, RPH3AL, RPL9, RWDD3, MAP3K6, LTBR, NME1, HLA-DRB1, EIF3F, C15orf40, S100A13, LCA5L, TNNI3K, EXOC3, SOHLH2, CNKSR1, GTF2IRD2, PNPLA7, CCZ1B, HLA-DOB, ARL6IP5, PDCD5, RGS14, UPK3B, ATIC, TRIB3, PSD3, SETD9, CLIC6, MGAM, BTNL3, CMC2, KCTD21, AGA, PTPRH, CAPN8, TCTN2, SPATA3, NUP85, RADIL, GTF2H2, SHPK, KCNN4, MRPL23, NPIPA1, PEBP4, NR2F2, ACOT2, UROS, ZNF493, FAM89A, AS3MT, LACTB, KIAA1671, QRSL1
